Gene lists read by software from the paper's tables and supplementary files (Rummagene). Names were converted to human gene symbols, whatever the organism studied; row order is not kept.

Genes (28): HGF, TNFRSF9, CCL11, TNFSF10, CDCP1, CSF1, VEGFA, LIF, S100A12, CST5, TNFSF11, MMP10, CXCL5, CD5, CCL19, CCL4, FGF21, CD40, ADA, CD274, CCL20, CCL3, CCL2, FGF19, OSM, CCL7, FGF23, TNFSF14
Column: CLT2-13-e12238.nxml--Unnamed_0
Caption: matrix metalloproteinase 10 (MMP10) were associated only with lean asthma while C‐C motif chemokine **2**  Multinomial logistic regression analysis to investigate associations of plasma proteins with lean and overweight/obese asthmaProteinADAAXIN‐1BetaNGFCCL3CCL4CCL11CCL19CCL20CD5CD40CDCP1CSF1CST5CXCL5ENRAGEFGF19FGF21FGF23HGFIL‐5IL‐6IL‐7IL‐10IL‐10RBIL‐12BIL‐18IL‐18R1LAPTGFβ1LIFMCP1MCP3MCP4MMP10OSMPDL1TNFRSF9TNFSF14TRAILTRANCEuPAVEGFA

Paper: PMC10032201
